Paper: PMC11648751
Source: Rummagene, which extracts columns of genes from supplementary tables. Genes are given as human symbols even where the study used another organism, and not in the table's order.

Column: main.nxml-Table_1-Name
Genes (13): VAMP2 TLR4 EDN1 HRH3 MMP2 MYC VEGFA GAPDH FOS CHRM4 IFNG NOS2 BDKRB1
